Source: Rummagene, which extracts columns of genes from supplementary tables. Genes are given as human symbols even where the study used another organism, and not in the table's order.

Genes (25): TNF TLR4 CXCL12 CXCL2 ICAM1 PRKCB BTK IKBKG RELA NFKBIA IKBKB BCL2 CHUK NFKB1 IL1B PTGS2 CD14 CD40 BCL2L1 VCAM1 CD40LG PARP1 ATM CXCL8 PLAU
Column: mmc2.docx-0-Supplementary_Table_2_List_of_25_genes_of_the_Herb-Compound-Target_network_1
Caption: VideoList of 25 overlapping genes of the “Herb-Compound-Target” network

Paper: PMC8484181
